Paper: PMC12642691
Source: Rummagene, which extracts columns of genes from supplementary tables. Genes are given as human symbols even where the study used another organism, and not in the table's order.

Column: media-1.xlsx-Mesoscopic-symbol
Genes (81): NPY, CTHRC1, ELOVL3, SELE, LHX8, TRIP13, DENND5B, MCM4, COL27A1, SPATS2L, TUB, SLC16A2, PDE11A, FANCD2, TNFSF11, FAR1, SLC4A7, TACR1, ALG5, EHD3, ADAM12, SMC2, PCDH12, APLNR, NDC1, TPH1, CXCR6, PATE3, DDAH1, PRTG, UBD, RBP1, PNLIPRP2, MCTP2, PTPRN, FBN2, NELL1, MEOX1, CCBE1, FCER1A, P4HA3, COL24A1, MMP10, HHIPL1, PDSS1, SLC35A2, HAS2, NPM1, IL33R, LAMB1, LY75, MMP13, COL5A3, CES4A, FEN1, COL5A1, ADAMTS15, F11, CDKN2A, PI4K2B, RANBP1, AQP1, PLK4, KLF7, HPX, BCL6B, SERPINE2, REG3G, BMPR1B, CCN4, SPRY3, CPA3, PPA1, THBS3, RNASEH2C, PCSK5, IL20, TPSB2, FGF7, LGI2, HOXC11

Column: media-1.xlsx-Mesoscopic-symbol_1
Genes (58): SRGN, CD274, CD300LF, SLC24A1, CCR1, IL6, SAA2, SOX11, GPR35, DMGDH, ADAM8, SLC15A3, TMEM210, GLIPR2, CD14, RHOH, NLRP3, TREM1, ISY1, G0S2, BEND4, B3GNT5, CD80, ISG20, PTX3, SLC7A11, DGAT1, HDC, OSM, OTUD7A, LIF, PLAUR, KCNH4, ANKRD1, TREML2, SLC2A3, IL1B, PLEK, MMP19, WEE2, HAVCR2, ACOD1, CWC25, PTGS2, TINF2, PKD1L2, CREM, ZNF697, THAP6, CLEC4E, ANKRD2, BEST1, RRAD, RAB44, SAMSN1, NABP1, THBS1, CD69

Column: media-1.xlsx-Mesoscopic-symbol_2
Genes (76): SLC39A14, PDSS1, MECOM, F5, MYBBP1A, SELP, KIRREL3, MS4A4A, MMP3, FGF7, AREG, SELE, ODC1, MSR1, UBD, RANBP1, CD93, LY75, SLC35A2, ARMCX4, PDGFRA, SLC16A1, INHBA, SLC4A7, BCL2L15, GAD1, GABRB1, CDKL4, IL24, CD101, ULBP1, PATE3, MTHFD2, HOXC11, CXCL1, GPR176, SEMA3A, JPT2, PPA1, PLEKHG4, APLN, DDAH1, LRP8, PLXNA4, KCNMB3, IGF2BP2, MMP10, VCAM1, FMNL2, TIE1, TPSAB1, SLC16A5, APLNR, HPX, VCAN, CXCR1, FGF23, ETS1, KLF7, CYP7B1, VMP1, STC1, LYAR, HP, ANGPT2, HIF1A, NUS1, OIT3, CCBE1, GNG8, ITGB3, GML, MYADM, BCL6B, IL33R, PLCB1

Column: media-2.xlsx-Histologic-symbol
Genes (85): CIAO2A, WDR1, MCFD2, GFPT1, PLA2G7, OSTF1, POFUT2, CLPTM1L, PLEKHG4, GSR, SLC41A2, RRBP1, CDKL4, M6PR, IRAK4, P2RY13, UXS1, FGF23, DLG4, CCDC102A, TPD52, MANF, MSN, IFNAR1, ITGA1, RARRES2, SLC39A7, CLEC5A, FCHSD2, RESF1, TSEN15, MEFV, LCP1, FLNA, CLMP, F5, SOD2, GLA, XYLT1, DNAJB11, GFRA1, HP, MAN2A1, EFEMP2, LPIN2, TIGIT, P4HB, LRRC59, NSMCE1, FLT3, MAP2K1, SURF4, ESD, SLC8A1, INHBA, VCAN, IL13RA2, RDH10, GMPPB, KCNE4, CD63, LHFPL2, HNRNPLL, NLRP12, PTPRC, PDE4B, CLEC6A, DDAH1, CYP7B1, CHST11, ADAM9, ASIC2, PLOD3, HIF1A, CD101, STAMBPL1, KLF7, IL1RAP, KCNK10, PKM, TRAM2, IPCEF1, SND1, SELENOS, SHE

Column: media-2.xlsx-Histologic-symbol_1
Genes (91): SAMD4A, KMO, CD63, TSPAN17, LIMD2, OLFML2B, TGFBR3, C4B, ANO6, GRIA4, HEG1, ABI3BP, NUCB1, TRAM2, ZCCHC24, ARPC5, TAMALIN, MGAT1, LARGE1, GPR68, RARRES2, ST3GAL2, RGS7BP, P3H3, SNTB2, S1PR1, NID2, ITSN1, GUSB, ALDH7A1, OTULINL, NRP1, WIPF1, ANK2, AP1S2, M6PR, ANTXR2, C3, EXT1, LSP1, HSD11B1, C1RL, CD52, CCDC102A, POFUT2, SERPINH1, MCTP1, GALK1, TMEM176B, RBMS3, PLOD3, DENND5A, SRPX, PRCP, VIM, CRELD1, SLC14A1, LAMA4, F9, FBN1, ASIC2, SLC8A1, NMNAT3, MON2, ADAMTS5, P2RX4, NID1, ADPRH, RNF130, PDE10A, HTRA2, DPYSL2, CLMP, PDE3B, DSE, IGSF6, GAB2, SHE, THSD7A, PDGFC, ACE, CPNE1, PAM, ARSG, PLPP1, MAN2B1, PIP4K2A, STXBP1, HSD17B11, PCDHGA10, ADAM19

Column: media-2.xlsx-Histologic-symbol_2
Genes (88): SLC16A2, LOXL2, SPATS2L, TRPC3, PTPRB, SULF1, CFI, BICC1, FBLN5, MTARC1, LAMC1, TAL1, TMEM119, POFUT2, HEG1, TMED3, GJC1, PAM, AEBP1, TNFSF11, ARSI, P4HA2, QPRT, PDE5A, CASP12, MYCT1, FSTL1, VTN, ANGPT1, LHFPL6, COL5A1, B4GALT1, CCN5, C1QTNF7, ADAMTS2, IL13RA1, DENND5B, HGSNAT, TGFBR3, LAMA4, SVEP1, SLITRK1, FAM171A1, FBXL7, PTGFR, PROS1, ACE, P3H3, DCN, MXRA8, MS4A2, MRC2, VSIG4, FAT4, NID2, REG3G, PLAT, MCTP1, FN1, ADAMTS12, EXT1, S1PR1, SERPINE2, C1QTNF6, CLEC14A, ATP6V0D2, SPARC, PHF11, THBS3, PODN, ADGRL4, JAM3, ADAMTS5, RPL39L, ASIC2, NID1, ECRG4, RHOQ, SFRP2, C1QTNF5, COLEC12, SLC2A13, CST7, RGS5, SERPINF1, CACNG7, AQP1, C4B

Column: media-2.xlsx-Histologic-symbol_3
Genes (89): ADAMTS5, WDR1, GFRA1, PCDHGC3, BRK1, BAALC, HINT1, AKR1A1, ARPC5, ERGIC1, RBM19, MLC1, FBXW8, NPPA, RPN2, MASP1, NOMO1, EIF4G1, BAX, PRSS41, BANF1, TAGLN2, CAMK2N2, SLC35E1, VAX2, ARPC2, RTN4, SRPRB, ATP10A, XYLB, RDH10, IGFBP7, TFPI2, CDC42, HTRA2, ARL8A, UBA1, ITGA2B, AP1M1, GAP43, DYRK3, LRRC59, NSF, RAP2A, PRKAR1A, ABCF2, RPN1, SURF4, NLGN2, VAMP3, HSPA8, UXS1, DDOST, TSPAN31, FAM24A, THY1, SEC61A1, OLFM1, CLPTM1L, PPP6R1, TM9SF4, FGF10, SYNPO, TBL3, LIMD2, ICAM2, HPRT1, DERL1, SELENOS, ESYT1, KPNB1, EMC3, WRAP53, PI16, SDSL, PLOD3, SNED1, SFMBT1, RAC1, RGS7BP, FLNA, TMEM165, ANO6, STRAP, PSMD2, GFM1, LBP, PABPC1, YWHAB

Column: media-2.xlsx-Histologic-symbol_4
Genes (90): PLAT, PLOD3, TRAM2, GAP43, KLF7, IRAK4, C3, CLEC6A, CLPTM1L, PDE3B, SLC16A2, PDGFC, HGF, SNED1, EXT1, P3H3, M6PR, LOX, ARPC5, DRAM1, LBP, STXBP1, NMNAT3, RGS7BP, ATP10A, RARRES2, GUSB, LIMD2, CLMP, PECAM1, ANO6, EFEMP2, HTRA2, CCDC102A, PCSK9, ARF4, SLC8A1, ADAMTS5, DENND5A, B3GLCT, PDE10A, S1PR1, MAN2A1, RBMS3, FNDC3B, OTULINL, SHE, CD63, TMEM176A, POFUT2, SELENOS, FGF23, HEG1, ANK2, DDAH1, TMEM176B, WDR1, ABI3BP, LAMA4, SYNPO, GFRA1, NUCB2, FBN1, TGFBR3, PRR16, MAP2K1, NID2, DPYSL2, ACTR2, SERPINH1, THBS3, PRSS41, SFMBT1, NFATC4, SURF4, AQP1, CMA1, CERS2, BMP1, GJC1, KCNE4, FLNA, ASIC2, PLXNA4, PTPRN, C1QTNF7, FKBP10, GMPPB, PAM, AP1M1
